Source: Rummagene, which extracts columns of genes from supplementary tables. Genes are given as human symbols even where the study used another organism, and not in the table's order.

Genes (7): ARHGAP27, ACTB, P3H4, ATF6B, SYK, PRPF31, STK11
Column: CB-006-D4CB00212A-s002.pdf-0-QPCR_primers

Paper: PMC11775580
